Source: Rummagene, which extracts columns of genes from supplementary tables. Genes are given as human symbols even where the study used another organism, and not in the table's order.

Genes (26): P4HB, TAB2, HSPD1, PGAM1, EZR, TRAP1, CLIC1, YWHAZ, TPM3, ANXA3, YWHAB, DCTN2, DCD, TRA, S100A9, CALR, ENO2, S100A11, HSPA8, ANXA2, HSPB1, KPNB1, MSN, VIM, KRT19, EIF4A1
Column: toxics-11-00859.nxml--Symbol
Caption: centrifugation and subjected to two-dimensional (2D) polyacrylamide gel electrophoresis (PAGE) (six replicates/treatment). Thirty-two spots (**Table 2**)  List of proteins identified via LC-MS/MS analysis—8 h NC vs. 8 h DEPs (1 ug/cm2) and 24 h NC vs. 24 h DEPs (1 ug/cm2)P4HBCALRMSNTAB2KPNB1-SFN (YWHAS)YWHABYWHAZTPM3TRAP1HSP60TUB1TRAVIMPLA2ANXA2S100A9VIL2HSP71ENO2EIF4A1S100A11ANXA3PGAM1DCDHSP28KRT 9KRT19DCTN2CLIC1

Paper: PMC10611312
